Gene lists read by software from the paper's tables and supplementary files (Rummagene). Names were converted to human gene symbols, whatever the organism studied; row order is not kept.

Genes (12): ACTG1, COL1A1, DGCR2, FN1, MCM7, MSH6, MSN, RNF152, RNF220, SACK1H, SEL1L, TIMP2
Column: 41467_2017_1176_MOESM8_ESM.xlsx-Supplementary_Data_5-Unnamed_1; 41467_2017_1176_MOESM8_ESM.xlsx-Supplementary_Data_5-Unnamed_11
Caption: The first intron of minichromosome maintenance complex component 7 (MCM7) encodes the mir-106b/93/2**5**  Supplementary Data 5

Genes (13): ACTG1, C3, COL1A1, COL1A2, DGCR2, FN1, FRMD8, MCM7, MSN, MVP, RBM3, RNF152, RNF220
Column: 41467_2017_1176_MOESM8_ESM.xlsx-Supplementary_Data_5-Unnamed_2; 41467_2017_1176_MOESM8_ESM.xlsx-Supplementary_Data_5-Unnamed_12
Caption: The first intron of minichromosome maintenance complex component 7 (MCM7) encodes the mir-106b/93/2**5**  Supplementary Data 5

Genes (876): AATF, ABCA6, ABCC10, ABCF1, ABHD16A, ABLIM2, ABR, ACAP3, ACBD6, ACMSD, ACSS3, ADAMTSL1, ADAMTSL4, ADCY6, ADCY7, ADGRB2, AEBP1, AFTPH, AGFG1, AGPAT1, AGPAT5, AIP, AK1, AKAP13, AKT2, ALDH2, ALDH4A1, AMBRA1, AMH, AMOT, AMOTL2, ANAPC1, ANK1, ANK2, ANKH, ANKRD28, ANKRD30B, ANKRD30BL, ANKRD54, ANP32A, ANTXR1, AOPEP, AP1B1, AP1S1, AP2A1, AP3S2, APBB3, APOLD1, ARB2A, ARF1, ARFGAP1, ARHGAP10, ARHGAP24, ARHGAP6, ARHGEF11, ARHGEF2, ARHGEF9, ARID4B, ARIH1, ARL10, ARL15, ARL2, ARMC9, ARNT2, ARPP21, ARRB1, ASB2, ASH1L, ASTN1, ATAD2, ATF2, ATF5, ATG2A, ATG4D, ATP10A, ATP11C, ATP2B2, ATP5MK, ATP6V0A1, ATXN10, B3GNT2, B9D1, BAALC, BABAM2, BBC3, BCAS1, BCL2L14, BCL3, BCL7C, BECN1, BID, BIRC6, BIRC7, BMP2K, BOP1, C3orf52, CACHD1, CACNG8, CADM2, CALCR, CALR, CAMK1D, CAMSAP3, CAMTA2, CAPN15, CASC3, CBX5, CCAR1, CCDC186, CCDC40, CCDC61, CCNF, CCNYL1, CD22, CD58, CDC16, CDC20B, CDC37, CDC5L, CDC73, CDH13, CDH23, CDK4, CDK9, CELSR3, CERS6, CFAP43, CFAP44, CFAP45, CHCHD3, CHD2, CHLSN, CHM, CHPF2, CHRDL2, CHRM2, CHST11, CIT, CKAP5, CKS1B, CKS2, CLCN5, CLDN11, CLMB, CLU, CLYBL, CMIP, CNNM4, COL17A1, COL18A1, COL27A1, COL3A1, COL4A2, COL5A2, COL7A1, COLQ, COMT, COPG1, COPZ1, COPZ2, COX7C, COXFA4L3, CPE, CPNE4, CPSF1, CREB3, CRYGN, CRYL1, CSF2RA, CTBP2, CTDSP1, CTDSP2, CTDSPL, CTIF, CTNNA3, CTPS2, CUL2, CUL4A, CUX2, CYLD, CYP19A1, CYRIB, DALRD3, DAPK3, DBNL, DCAF6, DCC, DDIT3, DDR1, DDX5, DDX52, DDX54, DENND1A, DENND4A, DGAT1, DGCR8, DGKZ, DHRS3, DHX15, DHX30, DICER1, DIP2C, DIS3L2, DKC1, DLG1, DMD, DMXL1, DNAJC5, DNM2, DNM3, DNMT3A, DOCK10, DOCK2, DOCK5, DPCD, DPH6, DPY19L1, DRD2, DSCAM, DTL, DVL1, DYM, DYRK1B, EBF3, EBNA1BP2, ECHS1, ECM2, EDA, EED, EEF1G, EGFL6, EGFL7, EHHADH, EHMT1, EIF2B5, EIF3C, EIF3CL, EIF4A2, EIF4G3, EIF4H, ELAVL1, ELMO1, ELOVL1, EML2, ENDOV, ENO1, EP300, EPCAM, EPHB2, ERBB2, ERBB4, ERC2, ERI1, ESR2, ESRP2, EVL, EXOC4, EXOC7, EXOSC4, EYA2, EZH1, F13A1, F8, FADS1, FADS3, FAM114A1, FAM120B, FAM184A, FAM50A, FAM78B, FAM89A, FARP1, FARP2, FASTKD2, FAT2, FBRSL1, FBXL18, FBXL7, FBXW7, FGF13, FGF14, FHIT, FILIP1L, FKBP1A, FKBP5, FLVCR2, FMO3, FOCAD, FOXP1, FOXP2, FOXP4, FRMD4A, FSTL1, FSTL4, FUBP3, FUT8, FXYD3, FZD8, GAB1, GABRA3, GABRE, GALNT1, GALNT10, GALNT17, GALNT7, GAN, GATAD2A, GCH1, GCN1, GDF15, GDF5, GFI1B, GIPR, GNAI2, GNAI3, GNAO1, GNGT1, GOLGA8A, GOLGA8B, GPC1, GPC5, GPR108, GPR75-ASB3, GPRC5A, GRID1, GRK5, GRM8, GTF2F1, GTF3C5, GULP1, H3-3B, HAUS4, HBS1L, HDAC4, HECTD4, HECW1, HGS, HLA-B, HMGA1, HNF4A, HNRNPA3, HNRNPK, HOXA9, HOXB3, HOXB7, HOXC5, HOXC6, HOXD1, HOXD3, HPS1, HPSE2, HS3ST3A1, HS3ST4, HS6ST3, HSD17B12, HSF2BP, HSP90B1, HTR2C, HUWE1, IGF1R, IGF2, IGF2BP2, IGSF9B, IHH, IK, IKBKE, IL18RAP, IL1RAPL1, IMMT, INTS11, IPO9, IQCJ-SCHIP1, IRAK1, IRAK3, IRF8, ISOC1, ITCH, ITGAL, JAG1, JAG2, JMJD1C, KALRN, KAT2B, KCNIP4, KCNK1, KCNT2, KCTD1, KDM1A, KDM2B, KDM5C, KHSRP, KIAA0930, KIAA1217, KIF15, KIF18B, KIF1B, KIFC3, KIRREL3, KLB, KLF7, KLHL25, KLHL3, KRIT1, KRT15, KRTAP13-2, L2HGDH, L3MBTL4, LAMA5, LAMB3, LAPTM5, LARGE1, LASP1, LCN6, LDLR, LDLRAD3, LDLRAD4, LEMD1, LFNG, LIFR, LILRB4, LIMA1, LIN7A, LMBRD2, LMNB2, LMTK1, LONRF1, LPCAT1, LPIN1, LPP, LRMDA, LRP1, LRP1B, LRRC26, LRRC69, LRWD1, LSAMP, LSP1, LYRM4, LYST, MAD1L1, MALL, MAP1B, MAP2K4, MAP7D2, MAPK10, MAPK8IP3, MARF1, MAST1, MCAM, MCM7, MCU, MEAF6, MED13L, MED24, MED25, MEGF6, MEGF8, MEIS2, MEST, METAP1, MGA, MGAT4B, MGAT5, MGRN1, MICAL2, MICAL3, MIIP, MLLT3, MLLT6, MLPH, MPP7, MRC1, MRE11, MS4A4E, MTMR3, MTPAP, MTUS1, MUC5B, MXD4, MYH6, MYH7, MYH7B, MYH9, MYLIP, MYO1E, MYO5B, MYO5C, MYOM2, MZT2A, NAA25, NAALADL2, NADSYN1, NALF1, NANOS3, NAV1, NAV2, NCOR2, NDE1, NDRG2, NDUFA10, NDUFAF6, NDUFS8, NEFL, NELFA, NELFE, NETO1, NEURL1B, NFATC2, NFATC2IP, NFE2L2, NFYC, NGFR, NHERF1, NHS, NHSL1, NMNAT1, NOL6, NOMO2, NOP56, NOS1AP, NOTCH1, NOTCH3, NPC2, NPIPA1, NR2F2, NRBP2, NRDC, NRXN1, NSMF, NSRP1, NTMT2, NUMA1, NUP210L, NVL, NXF1, ODF2L, OPLAH, OSBP, OSBP2, P4HA2, PABPC1, PACSIN3, PADI3, PANK1, PANK2, PANK3, PATJ, PAX5, PC, PCBD2, PCDH15, PCED1B, PCNX3, PDCD4, PDE2A, PDE4D, PDHX, PDIA5, PER1, PFDN6, PFKFB3, PFKFB4, PFKM, PHC2, PHF2, PHLDB1, PIAS3, PIEZO1, PIEZO2, PIGL, PIGT, PILRB, PIM3, PINK1, PINX1, PISD, PITPNC1, PITPNM2, PKD1, PLCD3, PLCG1, PLCL2, PLD3, PLEC, PLEKHA1, PLEKHJ1, PLEKHM1, PLPP1, PMP22, PNKD, POFUT1, POLG, POLM, POLR1F, POLR2F, POLR3F, POR, POU2F2, PPARGC1B, PPFIA1, PPIL2, PPP2R1A, PPP3CA, PPP6R1, PRDM16, PRIM2, PRKCA, PRKCB, PRKD2, PRKG1, PRMT1, PRRC2A, PSME2, PTBP1, PTK2, PTK2B, PTMA, PTOV1, PTPRJ, PTPRN, PTPRN2, PURB, PYCR2, PYROXD2, R3HDM1, RAB11FIP4, RAB3GAP2, RAB40B, RABL6, RAD21, RADX, RALGAPB, RALY, RANGAP1, RAPGEF2, RAPGEFL1, RASSF3, RBBP8, RBM47, RBMS1, RBPMS2, RCL1, REXO1, RGS19, RGS22, RGS6, RIC8A, RIPK4, RIPOR3, RNF130, RNF170, RNF216, RNF220, RNF5, RNPEP, ROR2, RPL10A, RPL28, RPL8, RPS19, RPS6KA1, RPS6KA2, RPS6KA4, RTCA, RTN1, RTN4R, RUBCN, RUNX3, RUVBL2, RXRA, RYR2, SACK1H, SBNO1, SCARA5, SCD5, SCP2, SCRIB, SCUBE2, SDCCAG8, SEC14L1, SEC24B, SEMA3B, SEMA3F, SEMA4G, SEMA5A, SEMA7A, SFRP1, SGCZ, SGIP1, SH2B2, SH3BGR, SH3TC2, SHANK2, SHMT1, SHOC2, SHROOM3, SIDT1, SIPA1, SKA2, SKAP1, SLA, SLC12A3, SLC12A7, SLC12A8, SLC16A3, SLC25A13, SLC25A17, SLC25A21, SLC26A6, SLC35B2, SLC35F3, SLC35F5, SLC39A1, SLC6A16, SLC7A5, SLIT2, SLIT3, SMC1A, SMC4, SNAPC5, SNCB, SND1, SNX8, SON, SORCS2, SOX6, SP4, SPAG16, SPATA13, SPINK8, SPTB, SPTBN5, SREBF1, SREBF2, SRSF2, SSH1, ST3GAL3, ST6GALNAC5, ST7, ST8SIA4, STIM1, STIMATE-MUSTN1, STMN1, STRBP, STRN3, STXBP5L, SUPT3H, SVIL, SYNGAP1, SYT1, SYT12, SYVN1, SZT2, TAF1D, TAF4, TAFA5, TANC1, TANGO2, TAOK1, TARS2, TATDN1, TBC1D17, TBC1D2, TCEANC2, TCIRG1, TECR, TECTB, TEDC2, TENM3, TENM4, TESK1, TIAM2, TIGD1, TLE3, TLN1, TLN2, TMBIM1, TMCC3, TMEM132C, TMEM164, TMEM179B, TMEM181, TMEM187, TMEM232, TMEM245, TMEM258, TMEM39B, TMEM94, TMF1, TNFAIP6, TNFRSF13C, TNFRSF1B, TNIK, TNK2, TNKS, TNPO1, TNS1, TNS2, TOM1, TOMM40L, TONSL, TOP2B, TP63, TPCN1, TPCN2, TPM3, TPRA1, TPST2, TRAF2, TRAPPC14, TRAPPC4, TRIB2, TRIM11, TRIM25, TRIM28, TRIP6, TRMT2A, TRPC6, TRPM1, TRPM3, TRRAP, TTC21A, TTC27, TTF2, TUFM, TUFT1, UBA7, UBAC2, UBTF, UCK2, UCKL1, UGCG, UGT8, UHRF1, ULK3, UMPS, UNC119B, USP15, USP20, VGLL1, VMA12, VMP1, VPS39, VTI1A, VWA8, WDR1, WDR26, WDR44, WDR46, WDR82, WDR91, WIPI1, WLS, WNT9A, WWP2, XKR6, XXYLT1, YPEL2, YY1, ZBTB20, ZC3H12A, ZCRB1, ZDHHC14, ZFPM1, ZFR, ZNF107, ZNF141, ZNF207, ZNF385B, ZNF653, ZNF710, ZNF766, ZNRF2, ZRANB2, ZSCAN22, ZYX
Column: 41467_2017_1176_MOESM5_ESM.xlsx-Supplementary_Data_2-Unnamed_5
Caption: in The Cancer Genome Atlas (TCGA) Fusion Gene Data Portal. A total of 359 (3**2**)  Supplementary Data 2

Genes (28): ASPG, BMP4, CDC16, CFAP65, CHAF1A, DNAI3, DVL2, ERAL1, EZR, H2AC12, H2BC26, HEATR6, HOXB13, HSD17B8, ID1, ITPR3, MAN2C1, MRPS31, MSLN, NPHP4, OBSL1, PTBP1, PTPN1, SERINC4, SLC25A15, TIMP1, URM1, ZNF652
Column: 41467_2017_1176_MOESM5_ESM.xlsx-Supplementary_Data_2-Unnamed_7
Caption: in The Cancer Genome Atlas (TCGA) Fusion Gene Data Portal. A total of 359 (3**2**)  Supplementary Data 2

Genes (20): ABCC3, BCAS3, CHID1, CLTC, COL1A1, COL1A2, CPB1, FN1, GDPD1, KRT19, KRT8, P4HB, PITPNC1, PRKCA, QTGAL, RPS3, RPS6KB1, TMOD3, VMP1, ZNF652
Column: 41467_2017_1176_MOESM9_ESM.xlsx-Supplementary_Data_6-Unnamed_1; 41467_2017_1176_MOESM9_ESM.xlsx-Supplementary_Data_6-Unnamed_11
Caption: is encoded in or immediately downstream of the 3ʹ UTR of vacuole membrane protein 13**6**  Supplementary Data 6

Genes (23): ABCC3, BRIP1, BSG, BTG2, COL1A1, COL1A2, COL6A1, CPB1, FN1, GH2, IGFBP5, KRT8, NEUROD2, P4HB, PRKCA, RPS3, RPS5, SPAG9, SPARC, TMOD3, TUBD1, UBC, VMP1
Column: 41467_2017_1176_MOESM9_ESM.xlsx-Supplementary_Data_6-Unnamed_2; 41467_2017_1176_MOESM9_ESM.xlsx-Supplementary_Data_6-Unnamed_12
Caption: is encoded in or immediately downstream of the 3ʹ UTR of vacuole membrane protein 13**6**  Supplementary Data 6

Genes (868): AATF, ABCA6, ABCC10, ABCF1, ABLIM2, ABR, ACAP3, ACBD6, ACMSD, ACSS3, ADAMTSL1, ADAMTSL4, ADCY6, ADCY7, ADGRB2, AEBP1, AFTPH, AGFG1, AGPAT1, AGPAT5, AIP, AK1, AKAP13, AKT2, ALDH2, ALDH4A1, AMBRA1, AMH, AMOT, AMOTL2, ANAPC1, ANK1, ANK2, ANKH, ANKRD28, ANKRD30B, ANKRD30BL, ANKRD54, ANP32A, ANTXR1, AP1B1, AP1S1, AP2A1, AP3S2, APBB3, APOLD1, ARB2A, ARF1, ARFGAP1, ARHGAP10, ARHGAP24, ARHGAP6, ARHGEF11, ARHGEF2, ARHGEF9, ARID4B, ARIH1, ARL10, ARL15, ARMC9, ARNT2, ARPP21, ARRB1, ASB2, ASH1L, ASTN1, ATAD2, ATF2, ATF5, ATG2A, ATG4D, ATP10A, ATP11C, ATP2B2, ATP5MK, ATP6V0A1, ATXN10, B3GNT2, B9D1, BAALC, BABAM2, BBC3, BCAS1, BCL2L14, BCL3, BCL7C, BECN1, BID, BIRC6, BIRC7, BMP2K, BOP1, C4orf50, CACHD1, CACNG8, CADM2, CALCR, CALR, CAMK1D, CAMSAP3, CAMTA2, CAPN15, CASC3, CBX5, CCAR1, CCDC186, CCDC40, CCDC61, CCNF, CCNYL1, CD22, CD58, CDC16, CDC20B, CDC37, CDC5L, CDC73, CDH13, CDH23, CDK4, CDK9, CELSR3, CERS6, CFAP43, CFAP44, CFAP45, CHCHD3, CHD2, CHM, CHPF2, CHRDL2, CHRM2, CHST11, CIT, CKAP5, CKS1B, CKS2, CLCN5, CLDN11, CLU, CLUH, CLYBL, CMIP, CNNM4, COL17A1, COL18A1, COL27A1, COL3A1, COL4A2, COL5A2, COL7A1, COLQ, COMT, COPG1, COPZ1, COPZ2, COX7C, COXFA4L3, CPE, CPNE4, CPSF1, CREB3, CRYGN, CRYL1, CSF2RA, CTBP2, CTDSP1, CTDSP2, CTDSPL, CTIF, CTNNA3, CTPS2, CUL2, CUL4A, CUX2, CYLD, CYP19A1, CYRIB, DALRD3, DAPK3, DBNL, DCAF6, DCC, DDIT3, DDR1, DDX5, DDX52, DDX54, DENND1A, DENND4A, DGAT1, DGCR8, DGKZ, DHRS3, DHX15, DHX30, DICER1, DIP2C, DIS3L2, DKC1, DLG1, DMD, DMXL1, DNAJC5, DNM2, DNM3, DNMT3A, DOCK10, DOCK2, DOCK5, DPCD, DPH6, DPY19L1, DRD2, DSCAM, DTL, DVL1, DYM, DYRK1B, EBF3, EBNA1BP2, ECHS1, ECM2, EDA, EED, EEF1G, EGFL6, EGFL7, EHHADH, EHMT1, EIF2B5, EIF3C, EIF3CL, EIF4A2, EIF4G3, EIF4H, ELMO1, ELOVL1, EML2, ENDOV, ENO1, EP300, EPCAM, EPHB2, ERBB2, ERBB4, ERC2, ERI1, ESR2, ESRP2, EVL, EXOC4, EXOC7, EXOSC4, EYA2, EZH1, F13A1, F8, FADS1, FADS3, FAM114A1, FAM120B, FAM184A, FAM50A, FAM78B, FAM89A, FARP1, FARP2, FASTKD2, FAT2, FBRSL1, FBXL18, FBXL7, FBXW7, FGF13, FGF14, FHIT, FILIP1L, FKBP1A, FKBP5, FLVCR2, FMO3, FNTB, FOCAD, FOXP1, FOXP2, FOXP4, FRMD4A, FSTL1, FSTL4, FUBP3, FUT8, FXYD3, FZD8, GAB1, GABRA3, GABRE, GALNT1, GALNT10, GALNT17, GALNT7, GAN, GATAD2A, GCH1, GCN1, GDF15, GDF5, GFI1B, GIPR, GNAI2, GNAI3, GNAO1, GNGT1, GOLGA8A, GOLGA8B, GPC1, GPC5, GPR108, GPR75-ASB3, GPRC5A, GRID1, GRK5, GRM8, GTF2F1, GTF3C5, GULP1, H3-3B, HAUS4, HBS1L, HDAC4, HECTD4, HECW1, HGS, HLA-C, HMGA1, HNF4A, HNRNPA3, HNRNPK, HOXA9, HOXB3, HOXB7, HOXC5, HOXC6, HOXD1, HOXD3, HPS1, HPSE2, HS3ST3A1, HS3ST4, HS6ST3, HSD17B12, HSF2BP, HSP90B1, HTR2C, HUWE1, IARS1, IGF1R, IGF2, IGF2BP2, IGLL5, IGSF9B, IHH, IK, IKBKE, IL18RAP, IL1RAPL1, IMMT, INTS11, IPO9, IQCJ-SCHIP1, IRAK1, IRAK3, IRF8, ISOC1, ITCH, ITGAL, JAG1, JAG2, JMJD1C, KALRN, KANSL2, KAT2B, KCNIP4, KCNK1, KCNT2, KCTD1, KDM1A, KDM2B, KDM5C, KHSRP, KIAA0930, KIAA1217, KIF15, KIF18B, KIF1B, KIFC3, KIRREL3, KLB, KLF7, KLHL25, KLHL3, KRIT1, KRT15, KRTAP13-2, L2HGDH, L3MBTL4, LAMA5, LAMB3, LAPTM5, LARGE1, LASP1, LDLR, LDLRAD3, LDLRAD4, LEMD1, LFNG, LIFR, LILRB1, LIMA1, LIN7A, LMBRD2, LMNB2, LMTK1, LONRF1, LPCAT1, LPIN1, LPP, LRP1, LRP1B, LRRC26, LRRC69, LRWD1, LSAMP, LSP1, LYRM4, LYST, MAD1L1, MALL, MAP1B, MAP2K4, MAP7D2, MAPK10, MAPK8IP3, MARF1, MAST1, MCAM, MCM7, MCU, MEAF6, MED13L, MED24, MED25, MEGF6, MEGF8, MEIS2, MEST, METAP1, MGA, MGAT4B, MGAT5, MGRN1, MICAL2, MICAL3, MIIP, MLLT3, MLLT6, MLPH, MPP7, MRC1, MRE11, MS4A4E, MTMR3, MTPAP, MTUS1, MUC5B, MXD4, MYH6, MYH7, MYH7B, MYH9, MYLIP, MYO1E, MYO5B, MYO5C, MYOM2, MZT2A, NAA25, NAALADL2, NADSYN1, NALF1, NANOS3, NAV1, NAV2, NCOR2, NDE1, NDRG2, NDUFA10, NDUFAF6, NDUFS8, NEFL, NELFA, NELFE, NETO1, NEURL1B, NFATC2, NFATC2IP, NFE2L2, NFYC, NGFR, NHERF1, NHS, NHSL1, NMNAT1, NOL6, NOMO2, NOP56, NOS1AP, NOTCH1, NOTCH3, NPC2, NPIPA1, NR2F2, NRBP2, NRDC, NRXN1, NSMF, NSRP1, NTMT2, NUMA1, NUP210L, NVL, NXF1, ODF2L, OPLAH, OSBP, OSBP2, P4HA2, PABPC1, PACSIN3, PADI3, PANK1, PANK2, PANK3, PATJ, PAX5, PC, PCBD2, PCDH15, PCED1B, PDCD4, PDE2A, PDE4D, PDHX, PDIA5, PER1, PFDN6, PFKFB3, PFKFB4, PFKM, PHC2, PHF2, PHLDB1, PIAS3, PIEZO1, PIEZO2, PIGL, PIGT, PIM3, PINK1, PINX1, PISD, PITPNC1, PITPNM2, PKD1, PLCD3, PLCG1, PLCL2, PLD3, PLEC, PLEKHA1, PLEKHJ1, PLEKHM1, PLPP1, PMP22, PNKD, POFUT1, POLG, POLM, POLR1F, POLR2F, POLR3F, POR, POU2F2, PPARGC1B, PPFIA1, PPIL2, PPP2R1A, PPP3CA, PPP6R1, PRDM16, PRIM2, PRKCA, PRKCB, PRKD2, PRKG1, PRMT1, PRRC2A, PSME2, PTBP1, PTK2, PTK2B, PTMA, PTOV1, PTPRJ, PTPRN, PTPRN2, PURB, PYCR2, PYROXD2, R3HDM1, RAB11FIP4, RAB3GAP2, RAB40B, RABL6, RAD21, RALGAPB, RALY, RANGAP1, RAPGEF2, RAPGEFL1, RASSF3, RBBP8, RBM47, RBMS1, RBPMS2, RCL1, REXO1, RGS19, RGS22, RGS6, RIC8A, RIPK4, RIPOR3, RNF130, RNF170, RNF216, RNF220, RNF5, RNPEP, ROR2, RPL10A, RPL28, RPL8, RPS19, RPS6KA1, RPS6KA2, RPS6KA4, RTCA, RTN1, RTN4R, RUBCN, RUNX3, RUVBL2, RXRA, RYR2, SACK1H, SBNO1, SCARA5, SCD5, SCP2, SCRIB, SCUBE2, SDCCAG8, SEC14L1, SEC24B, SEMA3B, SEMA3F, SEMA4G, SEMA5A, SEMA7A, SFRP1, SGCZ, SGIP1, SH2B2, SH3BGR, SH3TC2, SHANK2, SHMT1, SHOC2, SHROOM3, SIDT1, SIPA1, SKA2, SKAP1, SLA, SLC12A3, SLC12A7, SLC12A8, SLC16A3, SLC25A13, SLC25A17, SLC25A21, SLC26A6, SLC35B2, SLC35F3, SLC35F5, SLC39A1, SLC6A16, SLC7A5, SLIT2, SLIT3, SMC1A, SMC4, SNAPC5, SNCB, SND1, SNX8, SON, SORCS2, SOX6, SP4, SPAG16, SPATA13, SPINK8, SPTB, SPTBN5, SREBF1, SREBF2, SRSF2, SSH1, ST3GAL3, ST6GALNAC5, ST7, ST8SIA4, STIM1, STIMATE-MUSTN1, STMN1, STRBP, STRN3, STXBP5L, SUPT3H, SVIL, SYNGAP1, SYT1, SYT12, SYVN1, SZT2, TAF1D, TAF4, TAFA5, TANC1, TANGO2, TAOK1, TARS2, TATDN1, TBC1D17, TBC1D2, TCEANC2, TCIRG1, TECR, TECTB, TEDC2, TENM3, TENM4, TESK1, TIAM2, TIGD1, TLE3, TLN1, TLN2, TMBIM1, TMCC3, TMEM132C, TMEM164, TMEM179B, TMEM181, TMEM187, TMEM232, TMEM245, TMEM258, TMEM39B, TMEM94, TMF1, TNFAIP6, TNFRSF13C, TNFRSF1B, TNIK, TNK2, TNKS, TNPO1, TNS1, TNS2, TOM1, TOMM40L, TONSL, TOP2B, TP63, TPCN1, TPCN2, TPM3, TPRA1, TPST2, TRAPPC4, TRIB2, TRIM11, TRIM25, TRIM28, TRIP6, TRMT2A, TRPC6, TRPM1, TRPM3, TRRAP, TTC21A, TTC27, TTF2, TUFM, TUFT1, UBA7, UBAC2, UBTF, UCK2, UCKL1, UGCG, UGT8, UHRF1, ULK3, UMPS, UNC119B, USP15, USP20, VGLL1, VMA12, VMP1, VPS39, VTI1A, VWA8, WDR1, WDR26, WDR44, WDR46, WDR82, WDR91, WIPI1, WLS, WNT9A, WWP2, XKR6, XXYLT1, YPEL2, YY1, ZBTB20, ZC3H12A, ZCRB1, ZDHHC14, ZFPM1, ZFR, ZNF107, ZNF141, ZNF207, ZNF385B, ZNF653, ZNF710, ZNF766, ZNRF2, ZRANB2, ZSCAN22, ZYX
Column: 41467_2017_1176_MOESM4_ESM.xlsx-Supplementary_Data_1-Unnamed_5
Caption: The full set of **1**  Supplementary Data 1

Genes (875): AATF, ABCA6, ABCC10, ABCF1, ABLIM2, ABR, ACAP3, ACBD6, ACMSD, ACSS3, ADAMTSL1, ADAMTSL4, ADCY6, ADCY7, ADGRB2, AEBP1, AFTPH, AGFG1, AGPAT1, AGPAT5, AIP, AK1, AKAP13, AKT2, ALDH2, ALDH4A1, AMBRA1, AMH, AMOT, AMOTL2, ANAPC1, ANK1, ANK2, ANKH, ANKRD28, ANKRD30B, ANKRD30BL, ANKRD54, ANP32A, ANTXR1, AOPEP, AP1B1, AP1S1, AP2A1, AP3S2, APBB3, APOLD1, ARB2A, ARF1, ARFGAP1, ARHGAP10, ARHGAP24, ARHGAP6, ARHGEF11, ARHGEF2, ARHGEF9, ARID4B, ARIH1, ARL10, ARL15, ARMC9, ARNT2, ARPP21, ARRB1, ASB2, ASH1L, ASTN1, ATAD2, ATF2, ATF5, ATG2A, ATG4D, ATP10A, ATP11C, ATP2B2, ATP5MK, ATP6V0A1, ATXN10, B3GNT2, B9D1, BAALC, BABAM2, BBC3, BCAS1, BCL2L14, BCL3, BCL7C, BECN1, BID, BIRC6, BIRC7, BMP2K, BOP1, C3orf52, C4orf50, CACHD1, CACNG8, CADM2, CALCR, CALR, CAMK1D, CAMSAP3, CAMTA2, CAPN15, CASC3, CBX5, CCAR1, CCDC186, CCDC40, CCDC61, CCNF, CCNYL1, CD22, CD58, CDC16, CDC20B, CDC37, CDC5L, CDC73, CDH13, CDH23, CDK4, CDK9, CELSR3, CERS6, CFAP43, CFAP44, CFAP45, CHCHD3, CHD2, CHLSN, CHM, CHPF2, CHRDL2, CHRM2, CHST11, CIT, CKAP5, CKS1B, CKS2, CLCN5, CLDN11, CLMB, CLU, CLUH, CLYBL, CMIP, CNNM4, COL17A1, COL18A1, COL27A1, COL3A1, COL4A2, COL5A2, COL7A1, COLQ, COMT, COPG1, COPZ1, COPZ2, COX7C, COXFA4L3, CPE, CPNE4, CPSF1, CREB3, CRYGN, CRYL1, CSF2RA, CTBP2, CTDSP1, CTDSP2, CTDSPL, CTIF, CTNNA3, CTPS2, CUL2, CUL4A, CUX2, CYLD, CYP19A1, CYRIB, DALRD3, DAPK3, DBNL, DCAF6, DCC, DDIT3, DDR1, DDX5, DDX52, DDX54, DENND1A, DENND4A, DGAT1, DGCR8, DGKZ, DHRS3, DHX15, DHX30, DICER1, DIP2C, DIS3L2, DKC1, DLG1, DMD, DMXL1, DNAJC5, DNM2, DNM3, DNMT3A, DOCK10, DOCK2, DOCK5, DPCD, DPH6, DPY19L1, DRD2, DSCAM, DTL, DVL1, DYM, DYRK1B, EBF3, EBNA1BP2, ECHS1, ECM2, EDA, EED, EEF1G, EGFL6, EGFL7, EHHADH, EHMT1, EIF2B5, EIF3C, EIF3CL, EIF4A2, EIF4G3, EIF4H, ELMO1, ELOVL1, EML2, ENDOV, ENO1, EP300, EPCAM, EPHB2, ERBB2, ERBB4, ERC2, ERI1, ESR2, ESRP2, EVL, EXOC4, EXOC7, EXOSC4, EYA2, EZH1, F13A1, F8, FADS1, FADS3, FAM114A1, FAM120B, FAM184A, FAM50A, FAM78B, FAM89A, FARP1, FARP2, FASTKD2, FAT2, FBRSL1, FBXL18, FBXL7, FBXW7, FGF13, FGF14, FHIT, FILIP1L, FKBP1A, FKBP5, FLVCR2, FMO3, FNTB, FOCAD, FOXP1, FOXP2, FOXP4, FRMD4A, FSTL1, FSTL4, FUBP3, FUT8, FXYD3, FZD8, GAB1, GABRA3, GABRE, GALNT1, GALNT10, GALNT17, GALNT7, GAN, GATAD2A, GCH1, GCN1, GDF15, GDF5, GFI1B, GIPR, GNAI2, GNAI3, GNAO1, GNGT1, GOLGA8A, GOLGA8B, GPC1, GPC5, GPR108, GPRC5A, GRID1, GRK5, GRM8, GTF2F1, GTF3C5, GULP1, H3-3B, HAUS4, HBS1L, HDAC4, HECTD4, HECW1, HGS, HLA-C, HMGA1, HNF4A, HNRNPA3, HNRNPK, HOXA9, HOXB3, HOXB7, HOXC5, HOXC6, HOXD1, HOXD3, HPS1, HPSE2, HS3ST3A1, HS3ST4, HS6ST3, HSD17B12, HSF2BP, HSP90B1, HTR2C, HUWE1, IARS1, IGF1R, IGF2, IGF2BP2, IGLL5, IHH, IK, IKBKE, IL18RAP, IL1RAPL1, IMMT, INTS11, IPO9, IRAK1, IRAK3, IRF8, ISOC1, ITCH, ITGAL, JAG1, JAG2, JMJD1C, KALRN, KANSL2, KAT2B, KCNIP4, KCNK1, KCNT2, KCTD1, KDM1A, KDM2B, KDM5C, KHSRP, KIAA0930, KIAA1217, KIF15, KIF18B, KIF1B, KIFC3, KIRREL3, KLB, KLF7, KLHL25, KLHL3, KRIT1, KRT15, KRTAP13-2, L2HGDH, L3MBTL4, LAMA5, LAMB3, LAPTM5, LARGE1, LASP1, LDLR, LDLRAD3, LDLRAD4, LEMD1, LFNG, LIFR, LILRB1, LIMA1, LIN7A, LMBRD2, LMNB2, LMTK1, LONRF1, LPCAT1, LPIN1, LPP, LRMDA, LRP1, LRP1B, LRRC26, LRRC69, LRWD1, LSAMP, LSP1, LYRM4, LYST, MAD1L1, MALL, MAP1B, MAP2K4, MAP7D2, MAPK10, MAPK8IP3, MARF1, MARS1, MAST1, MCAM, MCM7, MCU, MEAF6, MED13L, MED24, MED25, MEGF6, MEGF8, MEIS2, MEST, METAP1, MGA, MGAT4B, MGAT5, MGRN1, MICAL2, MICAL3, MIIP, MISP3, MLLT3, MLLT6, MLPH, MPP7, MRC1, MRE11, MS4A4E, MTMR3, MTPAP, MTUS1, MUC5B, MXD4, MYH6, MYH7, MYH7B, MYH9, MYLIP, MYO1E, MYO5B, MYO5C, MYOM2, MZT2A, NAA25, NAALADL2, NADSYN1, NALF1, NANOS3, NAV1, NAV2, NCOR2, NDE1, NDRG2, NDUFA10, NDUFAF6, NDUFS8, NEFL, NELFA, NELFE, NETO1, NEURL1B, NFATC2, NFATC2IP, NFE2L2, NFYC, NGFR, NHERF1, NHS, NHSL1, NMNAT1, NOL6, NOP56, NOS1AP, NOTCH1, NOTCH3, NPC2, NPIPA1, NR2F2, NRBP2, NRDC, NRXN1, NSMF, NSRP1, NTMT2, NUMA1, NUP210L, NVL, NXF1, ODF2L, OPLAH, OSBP, OSBP2, P4HA2, PABPC1, PACSIN3, PADI3, PANK1, PANK2, PANK3, PATJ, PAX5, PC, PCBD2, PCDH15, PCED1B, PDCD4, PDE2A, PDE4D, PDHX, PDIA5, PER1, PFDN6, PFKFB3, PFKFB4, PFKM, PHC2, PHF2, PHLDB1, PIAS3, PIEZO1, PIEZO2, PIGL, PIGT, PIM3, PINK1, PINX1, PISD, PITPNC1, PITPNM2, PKD1, PLCD3, PLCG1, PLCL2, PLD3, PLEC, PLEKHA1, PLEKHJ1, PLEKHM1, PLPP1, PMP22, PNKD, POFUT1, POLG, POLM, POLR1F, POLR2F, POLR3F, POR, POU2F2, PPARGC1B, PPFIA1, PPIL2, PPP2R1A, PPP3CA, PPP6R1, PRDM16, PRIM2, PRKCA, PRKCB, PRKD2, PRKG1, PRMT1, PRRC2A, PSME2, PTBP1, PTK2, PTK2B, PTMA, PTOV1, PTPRJ, PTPRN, PTPRN2, PURB, PYCR2, PYROXD2, QARS1, R3HDM1, RAB11FIP4, RAB3GAP2, RAB40B, RABL6, RAD21, RADX, RALGAPB, RALY, RANGAP1, RAPGEF2, RAPGEFL1, RASSF3, RBBP8, RBM47, RBMS1, RBPMS2, RCL1, REXO1, RGS19, RGS22, RGS6, RIC8A, RIPK4, RIPOR3, RNF130, RNF170, RNF216, RNF220, RNF5, RNPEP, ROR2, RPL10A, RPL28, RPL8, RPS19, RPS6KA1, RPS6KA2, RPS6KA4, RTCA, RTN1, RTN4R, RUBCN, RUNX3, RUVBL2, RXRA, RYR2, SACK1H, SBNO1, SCARA5, SCD5, SCP2, SCRIB, SCUBE2, SDCCAG8, SEC14L1, SEC24B, SEMA3B, SEMA3F, SEMA4G, SEMA5A, SEMA7A, SEPTIN6, SFRP1, SGCZ, SGIP1, SH2B2, SH3BGR, SH3TC2, SHANK2, SHMT1, SHOC2, SHROOM3, SIDT1, SIPA1, SKA2, SKAP1, SLA, SLC12A3, SLC12A7, SLC12A8, SLC16A3, SLC25A13, SLC25A17, SLC25A21, SLC26A6, SLC35B2, SLC35F3, SLC35F5, SLC39A1, SLC6A16, SLC7A5, SLIT2, SLIT3, SMC1A, SMC4, SNAPC5, SNCB, SND1, SNX8, SON, SORCS2, SOX6, SP4, SPAG16, SPATA13, SPINK8, SPTB, SPTBN5, SREBF1, SREBF2, SRSF2, SSH1, ST3GAL3, ST6GALNAC5, ST7, ST8SIA4, STIM1, STIMATE-MUSTN1, STMN1, STRBP, STRN3, STXBP5L, SUPT3H, SVIL, SYNGAP1, SYT1, SYT12, SYVN1, SZT2, TAF1D, TAF4, TAFA5, TANC1, TANGO2, TAOK1, TARS2, TATDN1, TBC1D17, TBC1D2, TCEANC2, TCIRG1, TECR, TECTB, TEDC2, TENM3, TENM4, TESK1, TIAM2, TIGD1, TLE3, TLN1, TLN2, TMBIM1, TMCC3, TMEM132C, TMEM164, TMEM179B, TMEM181, TMEM187, TMEM232, TMEM245, TMEM258, TMEM39B, TMEM94, TMF1, TNFAIP6, TNFRSF13C, TNFRSF1B, TNIK, TNK2, TNKS, TNPO1, TNS1, TNS2, TOM1, TOMM40L, TONSL, TOP2B, TP63, TPCN1, TPCN2, TPM3, TPRA1, TPST2, TRAPPC14, TRAPPC4, TRIB2, TRIM11, TRIM25, TRIM28, TRIP6, TRMT2A, TRPC6, TRPM1, TRPM3, TRRAP, TTC21A, TTC27, TTF2, TUFM, TUFT1, UBA7, UBAC2, UBTF, UCK2, UCKL1, UGCG, UGT8, UHRF1, ULK3, UMPS, UNC119B, USP15, USP20, VGLL1, VMA12, VMP1, VPS39, VTI1A, VWA8, WDR1, WDR26, WDR44, WDR46, WDR82, WDR91, WIPI1, WLS, WNT9A, WWP2, XKR6, XXYLT1, YPEL2, YY1, ZBTB20, ZC3H12A, ZCRB1, ZDHHC14, ZFPM1, ZFR, ZNF107, ZNF141, ZNF207, ZNF385B, ZNF653, ZNF710, ZNF766, ZNRF2, ZRANB2, ZSCAN22, ZYX
Column: 41467_2017_1176_MOESM4_ESM.xlsx-Supplementary_Data_1-Unnamed_6
Caption: The full set of **1**  Supplementary Data 1

Genes (28): ASPG, BMP4, C17orf100, CDC16, CFAP65, CHAF1A, DNAI3, DVL2, ERAL1, EZR, H2AC12, H2BC26, HEATR6, HOXB13, HSD17B8, ID1, ITPR3, MAN2C1, MRPS31, MSLN, NPHP4, OBSL1, PTBP1, PTPN1, SLC25A15, TIMP1, URM1, ZNF652
Column: 41467_2017_1176_MOESM4_ESM.xlsx-Supplementary_Data_1-Unnamed_7
Caption: The full set of **1**  Supplementary Data 1

Genes (27): ASPG, BMP4, C17orf100, CDC16, CFAP65, CHAF1A, DNAI3, DVL2, ERAL1, EZR, H2AC12, H2BC26, HEATR6, HOXB13, HSD17B8, ID1, ITPR3, MRPS31, MSLN, NPHP4, OBSL1, PTBP1, PTPN1, SLC25A15, TIMP1, URM1, ZNF652
Column: 41467_2017_1176_MOESM4_ESM.xlsx-Supplementary_Data_1-Unnamed_8
Caption: The full set of **1**  Supplementary Data 1

Genes (67): ACTB, ACTG1, ADGRG1, AHNAK, ALDOA, ANK3, APOD, ARF1, ATOSA, ATP6V0B, AZGP1, BCKDK, CD74, CHGB, CILP, COL1A1, COL1A2, COL3A1, COL6A1, COL6A2, CPB1, CRTAP, CTSD, DCAF6, DSP, EEF2, EIF4EBP1, EVL, FASN, FBN1, FLNA, FN1, FTL, GNAI2, GNAS, HDLBP, HSD17B10, IGFBP5, IMPDH1, KAT6A, KRT19, LAMP1, LTBP2, MARCKSL1, MGP, MINDY1, NCOR2, PALLD, PATJ, PLEC, PREX1, PSAP, PTGES2, RPL18, SBNO2, SCGB2A2, SCUBE2, SPARC, SPARCL1, SPTBN1, SRCAP, SREBF1, SRRM2, TMSB10, TOM1L2, WASF2, ZDHHC13
Column: 41467_2017_1176_MOESM7_ESM.xlsx-Supplementary_Data_4-Unnamed_1; 41467_2017_1176_MOESM7_ESM.xlsx-Supplementary_Data_4-Unnamed_11
Caption: mir-33b encoded in sterol regulatory element binding transcription factor 1 (SREBF1) were detected in **4**  Supplementary Data 4

Genes (66): ACTB, ACTG1, ADGRG1, AHNAK, ALDOA, APOE, ARF1, ARFGEF2, B2M, BCKDK, CD74, CDH1, CHGB, COL1A1, COL1A2, COL3A1, COL6A1, COL6A2, COL6A3, CPB1, CRIP2, CTSB, CTSD, DSP, EIF4EBP1, EVL, FBN1, FLNA, FN1, FTL, GJA1, GNAS, HSD17B10, IGF2, IGFBP5, IGLL5, KRT19, LGALS3BP, LYZ, MAGED1, MGP, MIEN1, NHERF2, PALLD, PATJ, PBX1, PIP, PLEC, PSAP, RACK1, RPLP2, S100A16, S100A6, SBNO2, SCUBE2, SPARC, SRCAP, SREBF1, SRRM2, STC2, SUPT5H, TMEM63A, TOM1L2, TXNRD1, ZNF559, ZNF559-ZNF177
Column: 41467_2017_1176_MOESM7_ESM.xlsx-Supplementary_Data_4-Unnamed_2; 41467_2017_1176_MOESM7_ESM.xlsx-Supplementary_Data_4-Unnamed_12
Caption: mir-33b encoded in sterol regulatory element binding transcription factor 1 (SREBF1) were detected in **4**  Supplementary Data 4

Paper: PMC5629207
